Paper: PMC10034127 (part 6 of 19)
Gene lists read by software from the paper's tables and supplementary files (Rummagene). Names were converted to human gene symbols, whatever the organism studied; row order is not kept.

Column: mmc20.xlsx-Sheet1-Unnamed_8; mmc30.xlsx-Sheet1-Unnamed_14
Caption: Table S19. List of proteins significantly altered in abundance in response to miR-671-5p mimic, inhibitor, both (p<0.05), n = 3, related to Figure 15
Genes (471): AACS, AAMDC, ABCD3, ACAP2, ACBD5, ACD, ACP1, ACSL1, ACTBL2, ACTN4, ADAM10, AGFG2, AGO1, AGR2, AKAP17A, AKR1A1, AKR1B15, AKT1, ALDH4A1, ALG8, AMD1, AMFR, ANKFY1, ANKRD52, AP1M2, APPL2, ARF1, ARF4, ARF5, ARHGAP18, ARHGEF16, ARID4B, ARK2N, ARL6, ARL8B, ARMC6, ARMCX3, ARPIN-AP3S2, ASH2L, ASL, ASNSD1, ASS1, ATOX1, ATP11B, ATP13A2, ATP1A1, ATP5F1D, ATP6V1C1, B4GALT1, B4GALT3, BAG6, BCR, BET1, BOLA1, BOP1, BPIFB1, BRD7, C15orf40, C1orf174, C5orf24, CAMK4, CAPZA2, CAV1, CAVIN1, CCM2, CCNH, CDCA7, CDK1, CDK12, CDS2, CEBPZ, CELSR1, CGN, CHAMP1, CHMP2A, CHMP3, CHPF, CHRAC1, CIAO2B, CISD2, CLIC3, CLIC6, CLN3, CLSTN1, CMTR1, CNEP1R1, COG6, COMMD6, COMMD8, COPB2, COPS3, COPS7B, COX15, COX17, COX5B, COXFA4, CTDSPL, CTNNB1, CTSB, CUL1, CXorf38, DAB2IP, DCTN2, DDX39A, DDX42, DDX43, DENND2D, DHRS13, DHRS7, DIS3, DMTN, DNAJC21, DNAJC5, DR1, DSG2, DSTN, DUS2, EARS2, ECI1, EFNB1, EFR3A, EIF1AD, EIF2B5, EIF4A1, EIF5A2, ELMOD2, EOGT, EPHB2, ERAL1, ERCC3, ERF, ERGIC2, ERGIC3, ESCO2, EWSR1, EXOC5, EXOC8, FAAH, FADS1, FAM174B, FASTKD1, FBXO21, FBXO44, FBXO45, FGFR1OP2, FIRRM, FKBP4, FKBP8, FOXO3, FSCN1, FUCA2, GAB1, GART, GBP1, GDA, GET1, GET4, GLRX, GLT8D1, GNA13, GNAI2, GNAQ, GNAS, GNPDA1, GNPDA2, GOLGA8N, GOSR2, GPAA1, GPAT3, GPD1L, GPI, GSN, GSTM2, GSTM3, GSTT1, GTF2IRD1, GTF3C1, GTF3C3, GUK1, HACD2, HACD3, HACE1, HADHB, HEATR5A, HGD, HGS, HOXD9, HS1BP3, HSD17B11, HSD17B8, HSPA8, HYOU1, IFT57, IGLL5, IMMT, IMPACT, INO80, IRAK4, ITGB4, ITPKA, ITPR2, JAGN1, KAT2B, KATNB1, KCTD18, KDELR1, KDM3B, KLC2, KLC3, KLF16, KRI1, KRT16, KRT6B, L3MBTL3, LARP1B, LIMD2, LMBR1, LRRC8E, LRWD1, LTBP4, LYRM2, M6PR, MALT1, MAN1B1, MAOB, MAP1LC3A, MARVELD2, MDH1, MED18, MED24, METAP1D, METTL15, METTL2B, MGST2, MGST3, MIGA1, MINK1, MITD1, MOCS1, MOXD1, MRM2, MRPL32, MRPL33, MRPS34, MT-ND2, MTFR2, MTHFS, MTOR, MYO6, MZT1, NAA15, NAA20, NAGLU, NAGPA, NARF, NAXD, NCK2, NDUFA3, NDUFB11, NDUFB6, NEDD1, NENF, NES, NFIA, NHP2, NOL9, NOP10, NR2C2AP, NSD3, NT5DC3, NUCLEOLIN, NUDT11, NUDT14, ODR4, OGA, ORC2, OSBP, OSBP2, OTUB1, PAAF1, PACS1, PACSIN1, PAK1IP1, PCNT, PCYOX1, PCYOX1L, PDP1, PEX14, PFKM, PFKP, PI4K2A, PIK3CA, PLCD1, PLCG2, PLLP, PMM1, PMPCB, PNP, POLD2, POLDIP2, POLDIP3, POLK, POLR2H, PPAT, PPDPF, PPP1R14B, PPP1R14C, PPP1R3D, PRDX4, PREP, PRIM1, PRKACA, PRPF6, PSMD12, PTPN1, PTPN23, PTRH1, PWWP2A, PYCR3, QRSL1, RAB11B, RAB13, RAB14, RAB34, RABGGTA, RAD18, RAE1, RALA, RAP2C, RASAL2, RBMS2, RBMS3, RER1, RETREG3, RFC2, RFC4, RHPN2, RNF141, RNF170, RNF187, RNGTT, RPL30, RPL36AL, RPL8, RPS15A, RPS6KA5, RRBP1, RRP1B, RTN1, SACM1L, SBDS, SCAMP1, SCAP, SDAD1, SDHAF4, SEC62, SEH1L, SEMA4D, SEPTIN7, SERINC3, SGMS2, SHCBP1, SHMT2, SHTN1, SIX5, SLC12A4, SLC25A1, SLC25A11, SLC25A41, SLC27A6, SLC38A1, SLC44A1, SLITRK5, SMARCA5, SMOC2, SNRNP27, SNRPD1, SNX1, SPATS2, SPHK2, SPOUT1, SPTLC2, SRBD1, SRFBP1, SSBP3, SSR1, STAM, STAT2, STRN4, STX2, STX5, STX7, SUCLG1, SUGP2, SUMO3, SUOX, SYNGR2, TAF6, TAGLN3, TAMM41, TBC1D9B, TBCD, TBL3, TDRD3, TENT4B, TERF1, TEX30, TFRC, THAP11, THBS1, TIMM17B, TIMMDC1, TLCD3A, TMA16, TMED10, TMED7, TMEM102, TMTC3, TOLLIP, TOP2B, TRIP4, TRIR, TRMT112, TRMT2A, TRMT61A, TSC22D2, TTC12, TTC39A, TTC5, TTF2, TTI1, TXNDC15, TYMS, TYRO3, UBA3, UBE2G2, UBR7, UEVLD, UGGT2, UNC45A, UQCC6, UQCRB, UQCRC2, USP22, UTP11, VANGL1, VCPIP1, VKORC1, VPS16, VPS4A, WDFY3, WDR4, WDR55, WDR59, WDR6, WFS1, WIPF1, WIPI2, XPO7, XRN1, XYLB, ZCCHC3, ZDHHC3, ZFP91, ZFYVE19, ZFYVE26, ZNF414, ZNF451, ZNF621, ZNHIT6, ZWILCH

Column: mmc20.xlsx-Sheet1-Unnamed_14
Caption: Table S19. List of proteins significantly altered in abundance in response to miR-671-5p mimic, inhibitor, both (p<0.05), n = 3, related to Figure 15
Genes (92): AACS, ACSL1, AGO1, ALDH4A1, ANKRD52, ARF1, ARHGAP18, ARL6, ARMCX3, ASL, ASS1, ATOX1, B4GALT3, BAG6, BOP1, CAVIN1, CEBPZ, CGN, CHMP3, CLIC3, COPB2, COPS7B, COX15, COX17, DDX43, DENND2D, DIS3, DNAJC5, DSG2, ERCC3, ESCO2, EXOC5, FADS1, FASTKD1, FSCN1, GLT8D1, GNAQ, GPAT3, GSTM3, HACD3, HGD, HSD17B8, HSPA8, HYOU1, IMPACT, ITGB4, ITPR2, KDM3B, LMBR1, LRRC8E, M6PR, MED24, MT-ND2, MYO6, NCK2, NDUFA3, OTUB1, PACS1, PACSIN1, PCYOX1, PEX14, PFKM, PFKP, PPAT, PTPN1, PYCR3, QRSL1, RAB34, RABGGTA, RASAL2, RETREG3, RNGTT, RPS6KA5, SHCBP1, SHTN1, SIX5, SLC12A4, SLC27A6, SRFBP1, STX2, STX5, SUGP2, TAF6, TMED10, TMED7, TTC12, UBE2G2, UNC45A, VANGL1, WFS1, ZDHHC3, ZNF414

Column: mmc29.xlsx-Sheet1-Unnamed_1; mmc26.xlsx-Sheet1-Unnamed_1; mmc23.xlsx-Sheet1-Unnamed_1
Caption: Table S29. List of proteins significantly altered in abundance in response to non-targeting mimic and miR-671-5p mimic, related to Figure 15Final column lists proteins solely altered by miR-671-5p inhibitor once off target effects are removed (p<0.05), n = 3
Genes (923): AAR2, AASDHPPT, ABCB11, ABCB6, ABCB8, ABCD3, ABHD17A, ACAT1, ACBD3, ACO1, ACSS1, ACTR1A, ADAM17, ADAT1, ADAT3, ADNP2, ADRM1, AFAP1, AFF1, AGL, AGR2, AGRN, AHCTF1, AHNAK, AIF1L, AIP, AK2, AKAP17A, AKAP8L, AKR1C2, AKR1C3, AKT2, ALDH6A1, ALG3, ALKBH6, ALPP, ANK3, ANKFY1, ANKHD1, ANKRD22, ANKRD46, ANKRD49, ANKRD50, ANLN, ANPEP, ANXA2, AP3B1, AP3M1, APBB1, APLP2, APPL1, ARAF, ARCN1, ARFGAP2, ARFIP1, ARFRP1, ARGLU1, ARHGAP26, ARHGAP29, ARHGAP35, ARHGDIA, ARHGEF3, ARID4B, ARL13B, ARL2, ARL6IP4, ARMC8, ARPC5L, ASTE1, ATAD1, ATAD2, ATAD3B, ATF1, ATL1, ATL3, ATP11B, ATP5MG, ATP6V0A1, ATP6V1A, ATP6V1E1, ATPAF2, ATRAID, B2M, B3GLCT, B3GNT9, B4GALT1, B4GAT1, BACC1, BAG5, BBS4, BCAP29, BCAR1, BCR, BICC1, BLTP3A, BOD1L1, BORCS8, BPGM, BRAP, BRCA1, BRMS1L, BTAF1, BTN2A1, C11orf98, C1GALT1, C1orf167, C6orf132, CAB39, CACUL1, CALCOCO1, CALU, CAMK4, CAND1, CANX, CARNMT1, CASP3, CAST, CBL, CBR4, CBX2, CC2D1B, CCDC47, CCNH, CCNT2, CD2AP, CD59, CD63, CD81, CDC25C, CDC37L1, CDCP1, CDH2, CDK11B, CDK6, CDK9, CDKN1A, CDKN1B, CDS1, CDV3, CELF2, CELSR1, CEP131, CEP350, CERS2, CFL1, CFL2, CHAMP1, CHD4, CHN1, CHPF, CHST14, CHTF18, CIAO2B, CIRBP, CIZ1, CLASP1, CLIC4, CLN5, CLN8, CLPP, CMC4, CNOT3, COG1, COG3, COG7, COL18A1, COL1A1, COL1A2, COLGALT1, COPB1, COPG1, COPRS, COPS3, COQ8B, CORO1A, CORO1C, CPSF2, CPSF4, CPSF6, CRACD, CREB3L3, CRIP2, CRTAP, CSNK1A1, CSNK1G1, CSTB, CTNNAL1, CTNNBIP1, CTNND1, CTR9, CUL7, CUX1, CXADR, CYB5R3, DBNDD1, DBNL, DCAF6, DCTN5, DDB2, DDHD2, DDI2, DDX19B, DDX39A, DDX46, DEPTOR, DERPC, DFFA, DGAT1, DGKQ, DHFR, DHRS1, DICER1, DLG3, DMD, DNAJB12, DNAJB4, DNAJC13, DNAJC16, DNAJC17, DNAJC25, DNM2, DPF2, DPP9, DPYSL2, DR1, DRAP1, DSC2, DVL3, DYNC1LI2, E2F6, ECHDC1, EDEM2, EDEM3, EEA1, EGFR, EHD1, EHD4, EHMT1, EIF1, EIF2AK3, EIF2B5, EIF2D, EIF3I, EIF5, ELP1, EMG1, ENDOD1, ENPP5, ENTPD4, EOGT, EPB41L1, EPB41L2, EPS8, EPS8L2, ERCC5, ERCC6, ERO1A, ESPN, EXOC3, EXOC6, EXOG, EXPH5, EYA3, FAF2, FAHD1, FAM120A, FAM133B, FAM241A, FAM241B, FAM3C, FAM50A, FAS, FAT2, FBLN1, FBXL12, FBXO21, FBXO42, FBXW11, FCHSD2, FDPS, FECH, FERMT2, FHAD1, FHIP1A, FIG4, FKBP10, FKBP14, FKBP4, FKBP5, FLII, FLNA, FNDC3A, FNDC3B, FOXM1, FRRS1, FRS2, FUNDC2, FZD6, G6PC3, GALNS, GALNT1, GALNT2, GALNT6, GAN, GAPVD1, GBA1, GDI2, GFM1, GFPT1, GHITM, GINS1, GLB1, GLUD2, GLUL, GLYR1, GM2A, GMIP, GNAI2, GNB1L, GNB4, GNS, GOLGA1, GOLPH3L, GPAA1, GPC1, GPX7, GRB7, GRIPAP1, GSK3B, GSS, GSTO1, GSTP1, GSTT2B, GSTZ1, GTF2B, GTF2E1, GTF2H1, GTF2H3, GTF3A, GTF3C4, GTPBP6, GXYLT1, HADHB, HAO2, HARS1, HAUS1, HAUS3, HAUS8, HCCS, HDAC10, HDGFL2, HDGFL3, HDHD2, HEATR5A, HELB, HGH1, HGS, HID1, HINT1, HLA-A, HMGB3, HMGCS1, HMOX2, HNRNPA1, HNRNPL, HNRNPU, HNRNPUL1, HNRNPUL2, HOMER1, HOOK1, HS1BP3, HS6ST2, HSD17B7, HSPA14, HSPA9, IARS1, IDI1, IFRD1, IGF2R, IGFBP7, IL6ST, ILKAP, IMPA1, INCENP, INPP4B, IQGAP3, IRF2BP1, IRF2BP2, IRF3, IRF6, ISCU, ISG15, ITGB1, ITGB6, IVNS1ABP, JADE1, JMJD1C, JPH1, JPT1, JPT2, KAT14, KBTBD6, KCTD1, KIAA0319L, KIAA2013, KIF18B, KIF22, KIF4A, KIFC1, KLC2, KLHDC10, KLHDC2, KLHDC3, KRAS, LAMB2, LAMC1, LAPTM4A, LARP4, LARP4B, LCLAT1, LDHA, LGMN, LIAS, LMBRD1, LONP1, LONRF2, LPP, LRRC14, LRRC57, LRRC59, LSG1, LTBR, LYN, MACF1, MAGED2, MAK16, MANBA, MANBAL, MAOA, MAP2K4, MAP3K2, MAP3K5, MAP7, MARCKS, MARCKSL1, MARVELD2, MASTL, MBLAC2, MBNL1, MCM4, MCM5, MCMBP, MCU, MDC1, MEGF8, MEIOC, MELK, MELTF, MEOX1, MESD, METAP1, METAP2, METTL14, METTL2B, MFAP3, MGMT, MICAL1, MICAL3, MIEF1, MIMS1, MKI67, MKKS, MLEC, MMUT, MNAT1, MNDA, MOCS3, MOV10, MPG, MRFAP1, MRPL13, MRPL15, MRPL17, MRPL19, MRPL2, MRPL20, MRPL21, MRPL23, MRPL24, MRPL27, MRPL28, MRPL3, MRPL30, MRPL32, MRPL35, MRPL41, MRPL46, MRPL9, MRPS30, MRPS35, MRPS5, MRPS7, MRPS9, MSANTD2, MSH2, MT-CO1, MT-ND1, MT-ND3, MTMR12, MTMR2, MTMR9, MTRES1, MTRFR, MTRR, MTX1, MTX3, MYO1D, MYO1G, NAA20, NAA40, NACC1, NADSYN1, NAF1, NAPB, NARF, NARS2, NCOA2, NDC80, NDUFA10, NDUFAF1, NDUFAF2, NDUFS5, NDUFS8, NECTIN4, NEDD8-MDP1, NEK6, NEU1, NHERF2, NIBAN2, NOLC1, NOP16, NOP2, NOP56, NOP9, NOTCH1, NPC2, NRM, NSF, NSUN2, NSUN6, NT5C2, NUCB1, NUDC, NUDT16L1, NUP214, NUP54, NYAP1, OARD1, OFD1, OPA3, OPLAH, OPTN, OTULIN, P4HA1, P4HA2, PACSIN3, PAFAH1B2, PAIP1, PALM, PAWR, PBXIP1, PCBD2, PCGF2, PDCL3, PDE12, PDE4DIP, PDHX, PDP1, PDS5A, PEBP1, PEDS1-UBE2V1, PEF1, PEX12, PEX19, PFDN4, PFKFB4, PFN1, PGAM1, PGAM5, PGM2L1, PGR, PHF8, PHIP, PHKA2, PHKB, PI4K2B, PIBF1, PIGT, PIGX, PIK3C2A, PIN4, PIP4K2C, PIP5K1A, PKN2, PLA2G15, PLBD1, PLCG2, PLD3, PLEKHG3, PLGRKT, PLIN3, PLOD2, PLPP3, PLSCR1, PLXDC2, PLXNB1, PNISR, PNP, PNPLA6, PODXL, POGLUT3, POLA2, POLDIP3, POLR1A, POLR2A, POLR2K, POLR3A, POLR3E, POLR3K, PON2, POR, PPFIBP1, PPIC, PPIP5K1, PPIP5K2, PPP1R8, PPP4R3A, PRC1, PRDX1, PRDX2, PRKAA2, PRKAG2, PRMT3, PRNP, PRP4K, PRPF31, PRRC1, PSAP, PSEN1, PSIP1, PSMD5, PTCD3, PTDSS1, PTGFRN, PTK7, PTPMT1, PTTG1IP, PUF60, PUS1, PXK, QKI, QSOX2, RAB31, RAB33B, RAB3D, RABEP2, RABGAP1L, RAC3, RACGAP1, RALGAPA1, RANBP1, RAP1A, RAP2C, RASA4, RAVER1, RBBP9, RBM12, RBM25, RBM47, RBMX, RBMX2, RCC2, RCOR1, RECQL5, REEP3, RETSAT, RFC1, RFC2, RFC4, RHBDD3, RHOB, RILPL2, RIPOR1, RMDN1, RMND5B, RNF20, RNF25, RNF40, RNH1, RNPS1, RO60, ROGDI, RPA1, RPA2, RPL10, RPUSD2, RRAS2, RRM2, S100A11, S100A4, SAC3D1, SAMHD1, SAP18, SARNP, SBF1, SBF2, SCAF8, SCARB2, SCD5, SCML2, SCO2, SCYL3, SDE2, SDR39U1, SEC24A, SEC24B, SEC24D, SEMA3A, SENP1, SERPINH1, SESN3, SET, SETX, SGCB, SGPL1, SH3BP4, SH3GL1, SH3GLB1, SHMT1, SIL1, SIPA1L2, SIRAL1, SKA1, SLC17A5, SLC20A1, SLC20A2, SLC25A4, SLC25A46, SLC26A2, SLC2A12, SLC35F6, SLC38A10, SLC38A2, SLC39A11, SLC39A7, SLC39A8, SLC3A2, SLC4A7, SLC60A2, SLTM, SMARCC1, SMARCD1, SMC2, SMC4, SMG1, SMPD1, SMPDL3B, SNRPA, SNRPD3, SNTA1, SNX1, SNX17, SNX8, SOAT1, SOD2, SP1, SP3, SPATS2L, SPTBN2, SREK1, SRPRA, SRSF10, SRXN1, SSU72, ST13, STAG1, STBD1, STEAP3, STK26, STK33, STON2, STRA6, STRN3, STX10, STX18, STXBP1, SUCLG1, SUMF2, SUPT16H, SUPT6H, SVBP, SWAP70, SYNCRIP, SYTL1, TACSTD2, TADA2B, TAF1, TAF15, TARS2, TASOR, TCERG1, TCF25, TCOF1, TERF2, TEX30, TFIP11, TGFB2, TGFBRAP1, THRAP3, TIAL1, TIFA, TIMM17B, TLN2, TM7SF2, TMEM223, TMEM70, TMPO, TNC, TNFRSF10B, TNPO1, TNPO3, TOE1, TOMM40, TOR1AIP1, TOR1B, TP53BP1, TPBG, TPD52L2, TPGS1, TPRN, TRAPPC10, TRAPPC8, TRIAP1, TRIM36, TRIM37, TRIM5, TRIOBP, TRIP10, TRIP4, TRPS1, TRUB1, TSC22D1, TSPAN1, TSPAN3, TSTD1, TTF2, TTYH3, TUBB, TUBB4A, TUBB6, TUBGCP3, TXLNG, TYMS, UBE3C, UBE4A, UBQLN2, UBR5, UBTF, UEVLD, UGGT2, UQCC6, UQCRC2, USP25, USP47, USP7, USP8, UTP20, UXT, VAMP3, VAPA, VIRMA, VMA12, VPS13C, VPS28, VPS36, VPS37C, VPS4A, VPS4B, VPS53, WAPL, WASF2, WASHC2A, WASL, WDR1, WDR11, WDR12, WDR26, WDR5, XRN2, XYLT2, YAP1, YARS1, YEATS2, YOD1, YTHDF2, YWHAB, YWHAH, ZC3H8, ZC3HAV1L, ZDHHC13, ZFAND6, ZFYVE16, ZMYM2, ZMYND8, ZNF24, ZNF311, ZNF326, ZNF512, ZNF512B, ZNF574, ZNF644, ZNRF1, ZYG11B

Column: mmc29.xlsx-Sheet1-Unnamed_8
Genes (1498): AACS, AAMP, AAR2, AARSD1, ABCD1, ABCE1, ABHD11, ABHD5, ABHD6, ABL2, ABR, ACACA, ACADM, ACADS, ACADSB, ACBD6, ACBD7, ACLY, ACO1, ACO2, ACOT7, ACOX1, ACSL1, ACSL3, ACSL4, ACSS1, ACTB, ACTR2, ADAT1, ADD1, ADGRG1, ADISSP, ADK, ADO, ADPRS, AFAP1, AFDN, AFF1, AGK, AGL, AGO1, AGPAT2, AGPAT3, AGRN, AHCYL1, AHNAK, AK4, AK6, AKAP1, AKAP17A, AKR1C2, AKR7A2, AKT1S1, AKT2, AKTIP, ALAD, ALDH18A1, ALDH1L2, ALDH3A1, ALDH4A1, ALDH6A1, ALG11, ALG13, ALKBH5, ALPP, ANAPC13, ANAPC7, ANKFY1, ANKLE2, ANKRD28, ANKRD40, ANKRD50, ANKRD52, ANKRD54, ANKS1A, ANLN, ANP32E, ANXA1, ANXA2, AP1B1, AP1G1, AP1S3, AP2A1, AP2A2, AP2B1, AP3B1, AP4E1, APEH, APOO, APOOL, APPL1, AQR, ARAP1, ARB2A, ARCN1, ARF1, ARFGEF2, ARFRP1, ARHGAP1, ARHGAP18, ARHGAP19, ARHGAP35, ARHGDIA, ARHGEF10, ARHGEF40, ARHGEF5, ARID2, ARID3A, ARIH2, ARL2BP, ARL6, ARMC9, ARMCX3, ARSB, ARV1, ARVCF, ASL, ASMTL, ASS1, ASXL1, ATAD1, ATAD3A, ATE1, ATG12, ATG13, ATG16L1, ATG7, ATIC, ATL2, ATOX1, ATP11B, ATP2A2, ATP2C1, ATP5MJ, ATP6AP2, ATP6V0A1, ATP6V1A, ATP6V1B2, ATP6V1G1, ATP9A, ATRAID, ATXN2, ATXN7L3B, B3GNT2, B4GALT1, B4GALT3, B4GAT1, BABAM2, BACE2, BAG3, BAG5, BAG6, BAIAP2L1, BBS1, BBS4, BCAP29, BCAP31, BCAT2, BCL2L13, BCL7B, BCLAF1, BCR, BDH1, BICD2, BIN1, BIRC5, BIRC6, BLOC1S2, BLTP1, BLTP3A, BLTP3B, BLVRB, BOD1, BOP1, BRAP, BRAT1, BRD2, BRD8, BRMS1L, BSPRY, BUB3, BUD31, C17orf75, C19orf47, C1GALT1C1, C3orf38, C5orf15, C6orf120, C9orf78, CA2, CAB39, CACNB3, CACUL1, CALU, CALY, CAMKK2, CAMSAP1, CAMSAP2, CANX, CAP2, CAPN1, CAPN6, CARHSP1, CARNMT1, CASD1, CASP6, CAST, CAVIN1, CBFB, CBR4, CBX1, CBX3, CCAR2, CCDC12, CCDC167, CCDC43, CCDC6, CCDC88C, CCDC91, CCN1, CCNA2, CCNB2, CCND1, CCNDBP1, CCNT1, CCNY, CCT2, CCT4, CCT5, CCT6A, CCT7, CD276, CD46, CD55, CDC34, CDC42EP4, CDC50A, CDC50B, CDCA2, CDCA8, CDH1, CDK16, CDK19, CDK4, CDK5, CDK6, CDK7, CDKN1A, CDR2L, CDT1, CDV3, CEBPZ, CELSR1, CEP350, CEP78, CEPT1, CERCAM, CERS2, CERS4, CFL2, CGGBP1, CGN, CHCHD3, CHD1L, CHMP1A, CHMP1B, CHMP2B, CHMP3, CHP1, CHST6, CIB1, CIP2A, CISD1, CIZ1, CKAP2, CKAP4, CLASP1, CLDN7, CLIC3, CLPTM1, CLPTM1L, CLPX, CMBL, CMTM4, CNNM3, COL1A2, COL6A1, COL6A2, COMMD7, COMMD9, COPA, COPB1, COPB2, COPE, COPG1, COPS7A, COPS7B, COQ8A, CORO7-PAM16, COX15, COX17, COX19, COX5A, CPE, CPEB4, CPNE2, CPSF3, CPT1A, CRABP2, CRACD, CRADD, CREB1, CRELD2, CRIP2, CROT, CSK, CSNK1G1, CTBS, CTDSPL2, CTR9, CUL4A, CUL5, CUL7, CUTA, CXADR, CYB5R1, CYBA, CYBC1, CYP51A1, CYRIB, CYTH1, DALRD3, DAPK3, DAZAP1, DBN1, DBR1, DBT, DCAF1, DCAF6, DCAKD, DCDC2, DCLK1, DCP1A, DCTN5, DCUN1D5, DDAH1, DDAH2, DDRGK1, DDX39B, DDX43, DEK, DENND10, DENND2D, DENND6A, DEPTOR, DERL2, DGCR2, DGKQ, DHCR24, DHDDS, DHTKD1, DHX33, DIABLO, DIAPH1, DIS3, DLG5, DMRTA2, DNAJB4, DNAJC16, DNAJC24, DNAJC5, DNTTIP1, DPH2, DPP9, DPY19L1, DRAP1, DSC2, DSG2, DTNBP1, DTYMK, DYNC1H1, DYNC1LI1, DYNC1LI2, DYNLL2, E2F4, EAF1, ECD, ECI2, ECPAS, ECT2, EDC3, EDEM3, EDRF1, EEF1AKMT4-ECE2, EEF1D, EEF2, EGFR, EHBP1L1, EHD1, EHF, EI24, EIF1, EIF2AK3, EIF2B1, EIF2B3, EIF2B4, EIF2B5, EIF2D, EIF3J, EIF4EBP1, EIF4ENIF1, EIF4G1, EIF4G2, ELMO2, ELMO3, ELOVL1, ELOVL5, ELP1, EMC10, ENOPH1, ENOSF1, ENPP4, ENTPD4, ENTR1, ENY2, EP300, EP400, EPB41, EPB41L2, EPHA2, EPM2AIP1, EPRS1, EPS8, EPS8L1, EPS8L2, ERCC3, ERCC5, ERCC6L, ERI1, ERLIN1, ERLIN2, ERO1B, ESCO2, ESPN, ESRP1, ESYT1, ESYT2, ETF1, EXD2, EXO1, EXOC1, EXOC3, EXOC5, EXOC7, EXT1, EYA3, EYA4, FADS1, FAHD2A, FAM120A, FAM234A, FAM32A, FAM3C, FAM50A, FAM8A1, FANCD2, FAR1, FARP1, FASN, FASTKD1, FASTKD5, FAT2, FBXL18, FBXO4, FCHO2, FCHSD2, FDFT1, FDPS, FECH, FEM1B, FEN1, FHIP2A, FHIP2B, FKBP14, FKBP4, FLNB, FLOT1, FMNL2, FNTA, FOXM1, FSCN1, FSTL1, FUBP1, FUOM, FYCO1, FZD1, GAK, GALM, GALNT6, GALNT7, GALT, GAN, GATAD2A, GBF1, GCA, GCFC2, GDAP1, GDE1, GFPT2, GFUS, GGA3, GGT1, GINS1, GINS3, GIT1, GK5, GLDC, GLG1, GLO1, GLT8D1, GLYR1, GM2A, GMDS, GMEB1, GMPPA, GMPPB, GMPR, GNAI1, GNAQ, GNB1L, GNB4, GNPNAT1, GNS, GOLGA4, GOLGA8O, GOLIM4, GOLPH3, GOSR1, GOT1, GPAA1, GPALPP1, GPAT3, GPAT4, GPC1, GPRC5C, GPRIN1, GPSM1, GPSM2, GPX1, GRAMD1A, GRAMD4, GRB10, GRHL2, GRK2, GRK6, GSTM3, GSTM4, GTF2E1, GTF2E2, GTF3C2, GTF3C4, GTPBP3, GYG1, H1-3, HABP4, HACD3, HACL1, HAGH, HAUS2, HCFC1, HCFC2, HDLBP, HEATR5B, HEBP1, HECTD3, HECTD4, HELB, HELLS, HELZ, HEMK2, HEXD, HGD, HGH1, HID1, HINT3, HIP1R, HK1, HLA-A, HLTF, HMGCS1, HNRNPDL, HNRNPUL1, HOMER1, HOOK1, HOXA7, HPF1, HS2ST1, HS6ST1, HSD17B10, HSD17B12, HSD17B8, HSP90AA1, HSPA8, HSPD1, HTT, HYOU1, IARS1, IBTK, IDH2, IDH3A, IDI1, IFIT3, IFT56, IFT88, IGF2R, IKBKB, IL1RAP, IMPA1, IMPACT, INF2, INPP1, INTS7, IPO11, IQCJ-SCHIP1, IQGAP3, IRF2BP1, IRF6, IRGQ, ISG15, ISOC1, ISYNA1, ITFG1, ITGB3, ITGB4, ITPR2, ITPR3, ITPRID2, IVNS1ABP, JAG2, JMY, JPH1, KAT8, KCTD1, KCTD10, KDM1B, KDM3B, KDM4A, KIAA0930, KIF11, KIF18B, KIF1B, KIF1C, KIF2C, KIF3B, KIF4A, KIF5B, KLHL26, KMT2B, KNSTRN, KPNA6, KRTCAP2, KYAT3, L3HYPDH, LAD1, LAMB1, LAMB2, LAMB3, LANCL1, LARP4, LARS1, LASP1, LCMT1, LDHA, LENG8, LETM1, LGMN, LIAT1, LIMA1, LIMCH1, LIN37, LIN52, LIN9, LLGL2, LMAN2L, LMBR1, LMBRD1, LMNB2, LONP1, LPCAT4, LPIN2, LPP, LRATD2, LRBA, LRMDA, LRRC1, LRRC14, LRRC20, LRRC59, LRRC8E, LRSAM1, LSM14B, LSM7, LTAP1, LXN, LYN, LZIC, M6PR, MAD1L1, MAGED1, MAGED2, MAP1S, MAP2, MAP2K3, MAP2K4, MAP3K6, MAP3K7, MAP4K4, MAP4K5, MAP7D1, MAP7D3, MAPK1, MAPK8, MAPK9, MAPKAPK3, MARK3, MARVELD2, MASTL, MAVS, MAX, MBTD1, MCM4, MCM7, MCMBP, MDC1, MDN1, ME1, ME2, MED1, MED15, MED17, MED20, MED24, MELK, MEOX1, METTL26, MEX3D, MFAP1, MFGE8, MGA, MGAT1, MGRN1, MICAL2, MICALL1, MIF4GD, MIOS, MIPEP, MLEC, MMAA, MMACHC, MMADHC, MMP14, MNS1, MOCS2, MOCS3, MOGS, MOSPD2, MPG, MPP7, MPZL1, MRGBP, MRI1, MRPL1, MRPL12, MRPL16, MRTO4, MSI1, MT-ND1, MT-ND2, MT-ND3, MTA2, MTHFD2, MTMR1, MTMR3, MTMR6, MTX3, MVB12A, MYG1, MYO1B, MYO1D, MYO5A, MYO5B, MYO5C, MYO6, NAA10, NACC1, NAMPT, NAPA, NAPG, NARS2, NAV2, NCAPH, NCDN, NCK2, NCKAP1, NCOA2, NDC80, NDE1, NDST1, NDUFA10, NDUFA13, NDUFA3, NDUFA5, NDUFA7, NDUFA9, NDUFAF8, NDUFB8, NDUFS1, NDUFS2, NDUFS6, NDUFS7, NECAP1, NECTIN2, NEDD4L, NEDD9, NEK7, NEU1, NFATC2IP, NFIC, NFKB2, NGLY1, NGRN, NHERF1, NHERF2, NHLRC3, NHSL1, NHSL3, NIPBL, NKIRAS1, NME1-NME2, NMRAL1, NOL12, NOTCH2, NOTCH3, NPM1, NR3C1, NRAS, NRBP1, NRDE2, NSF, NSUN6, NT5C2, NT5C3A, NT5DC2, NTHL1, NUBP2, NUF2, NUP210, NUP50, NUP54, NUP58, NUP88, NUS1, NUTF2, NVL, OARD1, OCRL, ODC1, OGDHL, OGFOD3, ORC6, OSBPL11, OSTM1, OTUB1, OTUD3, OTUD4, OTUD5, OTUD7B, OXA1L, P3H2, P4HA1, PABIR1, PACS1, PACSIN1, PANK2, PAPOLG, PAPSS2, PAQR3, PAXBP1, PAXX, PBXIP1, PCBP1, PCCA, PCDH9, PCGF2, PCID2, PCIF1, PCNA, PCYOX1, PDCD2L, PDCD6, PDE12, PDHX, PDLIM5, PDLIM7, PDPK1, PDS5A, PDXDC1, PDXK, PEDS1-UBE2V1, PELI2, PEX14, PEX3, PFDN2, PFDN4, PFDN5, PFKL, PFKM, PFKP, PGAP6, PGGT1B, PGM2L1, PHC2, PHC3, PHF10, PHF8, PHLDA2, PHLDB1, PI4K2B, PIBF1, PIEZO1, PIGM, PIGS, PIGW, PIGX, PIMREG, PIP4K2C, PISD, PKN1, PKP2, PKP3, PLBD2, PLCB1, PLCB3, PLCB4, PLCD3, PLCG1, PLCG2, PLD3, PLOD3, PLPP2, PLPP3, PLS1, PLSCR3, PLXNB2, PML, PMM2, PNKD, PNMA8A, POFUT2, POGLUT2, POGLUT3, POLE, POLE2, POLE3, POLE4, POLR1C, POLR2A, POLR3A, POLR3C, POLR3E, POLRMT, POM121, POMGNT2, POMK, PON2, POP4, POP5, POR, PPAT, PPCS, PPFIBP1, PPIH, PPM1H, PPP1R18, PPP1R1B, PPP1R21, PPP2CB, PPP2R5B, PPP2R5D, PPP5C, PPP6R1, PPP6R2, PPT1, PPWD1, PQBP1, PRKAA1, PRKAA2, PRKAB1, PRKCH, PRMT3, PRR11, PRRC2B, PRXL2B, PSMC2, PSMD2, PSMD3, PSMD5, PSME3IP1, PSME4, PTBP2, PTDSS2, PTGFRN, PTK2, PTMA, PTMS, PTPA, PTPN1, PTPN9, PTPRF, PTPRJ, PTTG1IP, PUM1, PYCR1, PYCR2, PYCR3, PYGB, PYGL, PYURF, QPRT, QRSL1, QSOX2, RAB11FIP4, RAB12, RAB18, RAB25, RAB32, RAB34, RAB3A, RAB3B, RAB3D, RAB43, RAB4B, RAB5A, RAB5B, RAB8A, RABGAP1, RABGAP1L, RABGGTA, RABGGTB, RAC1, RAC3, RACGAP1, RAD21, RALB, RAMP1, RANGAP1, RAP1GAP, RAP1GDS1, RAP2B, RASA3, RASAL2, RAVER1, RAVER2, RBBP6, RBBP8NL, RBCK1, RBM15, RBM27, RCOR1, RDH11, REEP4, RELCH, RETREG2, RETREG3, RETSAT, RFC2, RFC4, RFC5, RFK, RFX1, RGS19, RHEB, RHOD, RIGI, RILPL2, RLIG1, RMDN1, RMDN2, RMDN3, RMI1, RNF20, RNF213, RNGTT, RNPEP, RO60, ROBO1, ROMO1, RPA1, RPA2, RPA3, RPAP1, RPAP3, RPL10, RPL22L1, RPL23, RPL38, RPLP0, RPLP2, RPRD1B, RPS19BP1, RPS2, RPS6KA1, RPS6KA5, RPS7, RPUSD2, RRAS2, RRM1, RRM2, RRM2B, RSF1, RSPRY1, RSU1, RUFY1, RXRB, S100A13, S100A4, SAC3D1, SACK1G, SAFB, SALL2, SAMHD1, SAR1A, SARAF, SARS1, SCFD1, SCNN1A, SCOC, SCRN2, SCYL2, SCYL3, SDF4, SDSL, SEC16A, SEC23B, SEC24C, SEC24D, SEL1L3, SELENOH, SELENOO, SEMA3A, SEMA3B, SERF2, SERPINH1, SESN2, SET, SF3A3, SF3B3, SFN, SFXN4, SH2B1, SH3BGRL2, SH3BP5L, SH3GLB2, SH3PXD2B, SHCBP1, SHROOM4, SHTN1, SIN3A, SIN3B, SIX5, SKP2, SLBP, SLC12A4, SLC12A7, SLC1A5, SLC25A15, SLC27A1, SLC27A2, SLC27A6, SLC30A7, SLC30A9, SLC31A1, SLC35A4, SLC35D1, SLC35E1, SLC35F2, SLC38A10, SLC38A3, SLC3A2, SLC44A2, SLC4A1AP, SLC4A2, SLC4A7, SLC67A1, SLC7A5, SLC7A6OS, SLFN5, SLMAP, SLX9, SMAD1, SMARCB1, SMARCC1, SMARCC2, SMARCD2, SMARCE1, SMC2, SMC4, SMG6, SMIM13, SMNDC1, SMPD4, SMPDL3A, SMYD5, SNTA1, SNX1, SNX21, SNX24, SNX29, SOX4, SPAST, SPCS2, SPDL1, SPG7, SPINT1, SPPL3, SPRYD4, SPRYD7, SPTBN2, SPTBN4, SPTY2D1, SRCAP, SRFBP1, SRM, SRP68, SRRM2, SS18L1, SSB, SSBP1, SSNA1, SSU72, ST7, STAG1, STAG2, STAM2, STAP2, STAT1, STAT3, STAT5B, STEEP1, STIP1, STK17B, STK33, STON2, STRIP1, STRN3, STX2, STX5, STX8, STXBP1, STXBP2, STXBP3, STXBP6, SUCLG2, SUCO, SUGP2, SUN2, SUPT6H, SWAP70, SYNJ1, SYPL1, SYTL1, TAF10, TAF6, TANC1, TATDN1, TBC1D10B, TBC1D13, TBC1D22B, TBC1D2B, TBC1D5, TBCA, TBCE, TBL2, TCERG1, TCF12, TCF25, TCOF1, TCP1, TDG, TEPSIN, TEX264, TEX30, TFDP2, TGOLN2, TGS1, THOC2, THRAP3, THUMPD1, TIA1, TIMM10B, TIMM23, TIMM50, TIMP2, TIPRL, TJP2, TJP3, TK1, TLCD4, TLE3, TLN1, TM9SF4, TMC4, TMCC1, TMED10, TMED7, TMEM106C, TMEM115, TMEM147, TMEM165, TMEM214, TMEM39A, TMEM41B, TMEM68, TMEM87B, TMEM9B, TMT1A, TMX2, TMX3, TMX4, TNFRSF12A, TNPO3, TOM1L1, TOM1L2, TOMM34, TOR3A, TOX4, TP53I11, TPD52L2, TPM1, TPMT, TPR, TPX2, TRABD, TRAF7, TRAPPC10, TRAPPC2L, TRAPPC4, TRAPPC5, TRAPPC6B, TRAPPC9, TRIAP1, TRIM16, TRIM28, TRMT10A, TRMT10C, TRRAP, TRUB1, TSC1, TSC2, TSC22D4, TSLIG2, TSPAN15, TTC12, TTC19, TTC28, TTL, TTLL12, TTYH3, TUBA1A, TUBB, TUBB2B, TUBB4A, TUBB6, TUBGCP5, TUFM, TUFT1, TVP23B, TWF2, TXLNA, TXN2, TXNDC16, TXNL1, TXNL4B, TYMS, TYW1, UAP1L1, UBAC1, UBAP1, UBASH3B, UBE2B, UBE2D2, UBE2F, UBE2G2, UBE2H, UBE2J2, UBE2Q1, UBE3A, UBE3B, UBFD1, UBQLN2, UBR2, UBR4, UBXN2B, UBXN4, UBXN6, UBXN7, UCKL1, UGDH, UNC119, UNC45A, UPF1, UPF2, UPRT, URB2, USF1, USP30, USP39, USP4, USP46, USP47, USP5, USP54, VAC14, VAMP3, VANGL1, VBP1, VIRMA, VPS13A, VPS26A, VPS29, VPS35, VPS37A, VPS45, VPS50, VPS52, VPS53, VRK1, VTI1A, VWA5A, WAPL, WASHC3, WASL, WBP4, WDHD1, WDR12, WDR26, WDR33, WDR37, WDR44, WDR45, WDR5, WDR73, WDR77, WDR82, WDR89, WFDC2, WFS1, WNK1, WNK3, WRNIP1, WWC2, WWP2, XPO4, XPR1, XTBD1, XXYLT1, YAP1, YARS1, YEATS2, YEATS4, YES1, YIPF4, YPEL5, YTHDC1, YTHDF2, YWHAB, YWHAG, YY1AP1, ZBTB34, ZBTB40, ZC3H11A, ZC3H13, ZC3H14, ZDHHC3, ZFAND6, ZFYVE16, ZMAT2, ZNF185, ZNF384, ZNF414, ZNF592, ZNF598, ZNF618, ZNF622, ZNF706, ZNF830, ZNHIT3, ZNRF2
